Paper: PMC3930007
Gene lists read by software from the paper's tables and supplementary files (Rummagene). Names were converted to human gene symbols, whatever the organism studied; row order is not kept.

Column: 1471-2164-15-137.nxml--Host_gene_1
Caption: Among the 57 poorly conserved AT core miRNAs, a total of 2**3**  Bovine specific miRNAs expressed in adipose tissue of all steers-EGFL7RIN2ZNF821TAGLN2NUP88UTP6SHBEEF2NCAPD2SMARCA4
Genes (10): SMARCA4, ZNF821, EEF2, UTP6, NUP88, TAGLN2, NCAPD2, EGFL7, RIN2, SHB

Column: 1471-2164-15-137-S1.xlsx-AT_core_miRNAs-Host_Gene
Caption: miRNAlevels (p = 0.448). miRNAs that were highly conserved were expressed more (p < 0.00**1**)  Additional file 1Genomic context, conservation and expression of AT core miRNAs  Click here for file
Genes (55): PANK3, PANK2, PTK2, NSG1, RCL1, TMEM245, SMARCA4, TAGLN2, GABRE, EP300, WDR82, COPZ1, CTDSP1, R3HDM1, CHPF2, PPARGC1B, MCM7, ANK1, ARPP21, ATP2B2, LMTK1, NCAPD2, LPP, UBAP2L, CABIN1, EEF2, GRIP2, UTP6, CTDSP2, CHLSN, SHB, WWP2, RIN2, KIF21A, PDHX, PDGFRB, EVL, EGFL7, NCKAP5L, PANK1, ZRANB2, SREBF2, NFYC, ZNF821, SMC4, RAC2, NUP88, CHM, PDE2A, VWA5B2, HUWE1, NSRP1, CTDSPL, FRMD4A, TRPM3

Column: 1471-2164-15-137-S5.docx-0-Table_S3_Primer_sequences_for_qRT-PCR
Caption: samples from six steers (3 from each diet) at two different ages (12 and 1**5**)  Additional file 5Primer sequences for qRT-PCR  Click here for file
Genes (5): EP300, ACTB, PPARGC1B, PTK2, SREBF2
